Paper: PMC12513643 (part 2 of 2)
Source: Rummagene, which extracts columns of genes from supplementary tables. Genes are given as human symbols even where the study used another organism, and not in the table's order.

Column: ppat.1013560.s013.xlsb-AL-24h_MOCK_vs_WNV-WT-Unnamed_1
Genes (2012): A1CF AADAC AADAT ABCA1 ABCA7 ABHD10 ABHD11 ABHD13 ABHD6 ABLIM3 ACAP1 ACBD3 ACKR3 ACKR4 ACOT4 ACP2 ACSL1 ACSS3 ACTRT3 ACVR1 ACVR1B ACVR2A ADAM19 ADAM32 ADAMTS1 ADAMTS12 ADAT1 ADCK2 ADCY3 ADCY5 ADCY7 ADCY9 ADGRA3 ADGRB2 ADM ADNP ADRB1 AFAP1 AGAP4 AGT AK7 AKAP17A AKAP3 AKAP5 AKAP8L AKAP9 AKNA AKR1C4 AKR1D1 ALDH1B1 ALDH1L2 ALDOC ALG10 ALG2 ALG6 ALOX15B ALPK3 ALS2CL AMIGO1 AMIGO2 AMOT AMPD3 ANGEL2 ANKEF1 ANKLE1 ANKRD1 ANKRD12 ANKRD30BL ANKRD36C ANKRD37 ANKS4B ANKZF1 ANXA2R AP2A2 AP3D1 AP3M2 APBA1 APBA3 APEX2 APH1B APLF APOL6 AQP10 AQP11 AQP4 ARAP3 ARCN1 AREG ARF1 ARF4 ARFGAP3 ARFGEF3 ARHGAP27 ARHGEF2 ARHGEF26 ARHGEF3 ARHGEF35 ARID4A ARL1 ARL4A ARL4D ARL5B ARL8A ARMCX1 ARMCX3 ARRB1 ARRDC2 ARSD ASB3 ASF1B ASPNAT ASS1 ASTE1 ATF2 ATF4 ATOH1 ATOSB ATP11C ATP6V1C2 ATP6V1D ATP6V1G1 ATP6V1H ATP7B AUH AUNIP AUTS2 AVPR1A AZI2 B3GALNT1 B3GALT1 B3GALT9 B3GAT2 B3GNT8 B4GALNT1 BACH1 BACH2 BAG1 BAG6 BAMBI BARD1 BBC3 BBS12 BCAM BCAN BCAS1 BCAS3 BCDIN3D BCL2L2 BCL3 BCORL1 BDKRB1 BEND3 BEST1 BET1 BEX2 BEX4 BFAR BHLHA15 BHLHE40 BHLHE41 BIRC3 BLM BLOC1S3 BLTP3A BMP8A BNIP1 BNIP3 BNIP3L BORCS6 BPNT2 BRCA1 BRD2 BRF1 BRI3 BRI3BP BRINP3 BRIP1 BTD BTG3 BTN3A1 C10orf143 C17orf100 C17orf107 C18orf54 C1GALT1C1 C1GALT1C1L C1QL3 C1QTNF3 C1RL C1orf52 C1orf56 C1orf74 C21orf91 C2CD2 C2CD2L C3 C3orf52 C3orf70 C4A C6orf136 C6orf47 C8orf58 C9orf72 CAB39L CABLES1 CACHD1 CADM4 CADPS2 CALCR CALHM2 CALR CAMKV CANX CAPN12 CARD6 CARMIL2 CASKIN2 CASP2 CBX2 CBX7 CBY2 CCDC12 CCDC125 CCDC126 CCDC127 CCDC134 CCDC137 CCDC138 CCDC149 CCDC163 CCDC186 CCDC59 CCDC71 CCDC71L CCDC87 CCDC9 CCL15 CCL20 CCN1 CCN2 CCNB1IP1 CCND1 CCND3 CCNE1 CCNE2 CCNG2 CCNL1 CCNYL1 CCR1 CCR6 CD2AP CD55 CD58 CD82 CDAN1 CDC25A CDC6 CDC7 CDCA4 CDCA7 CDH15 CDH6 CDH8 CDK19 CDK2 CDK2AP2 CDK5R1 CDK7 CDKN1B CDKN2B CDR2 CDRT4 CDT1 CEBPD CEMIP CEMIP2 CENPB CENPX CEP112 CEP120 CEP19 CEP57 CEP68 CEP85L CFAP44 CGN CHAC1 CHAC2 CHAF1B CHD9 CHGB CHML CHMP2B CHN2 CHRNA5 CHST10 CHST14 CHST3 CHSY1 CHSY3 CHTF8 CIDEB CIMAP1B CISD2 CKS2 CLCN4 CLCN6 CLDN14 CLDN2 CLDN3 CLGN CLIP4 CLK1 CLK2 CLK3 CLK4 CLN5 CLN6 CLN8 CLPTM1 CLRN3 CLSPN CLTRN CMYA5 CNIH2 CNIH3 CNNM2 CNNM3 CNNM4 CNOT12 CNP COBL COCH COG3 COG5 COG6 COL26A1 COLGALT1 COLGALT2 COLQ COMMD3-BMI1 COPA COPG1 COPZ2 COQ10B CORO7 COXFA4L3 CPAMD8 CPB2 CPEB3 CPEB4 CPM CPN2 CPNE8 CPT2 CREB3 CREB3L2 CREB3L4 CREB5 CREBRF CREBZF CRELD1 CRELD2 CRISPLD1 CROT CRYBG1 CSK CSTA CSTF2 CSTF2T CTSC CTSO CTTNBP2NL CTU1 CXCL1 CXCL10 CXCL2 CXCL3 CXCL5 CXCL8 CYB561D1 CYBC1 CYP1A2 CYP1B1 CYP26B1 CYP2J2 CYP2U1 CYREN CYTH2 DAB2 DACT2 DAG1 DAGLA DAPK3 DBR1 DCBLD1 DCDC2 DCHS1 DCLK2 DCLRE1A DCLRE1B DCTN6 DDIAS DDIT3 DDR2 DDX17 DDX50 DDX60 DEDD2 DEGS1 DENND2A DENND4A DENND5A DEPP1 DEPTOR DERL2 DGAT2 DGCR2 DGCR8 DHFR2 DHRS13 DIAPH2 DIS3L DISP1 DISP2 DKK1 DLAT DLG4 DLGAP3 DLL4 DNAH17 DNAH6 DNAJB11 DNAJB4 DNAJB5 DNAJB9 DNAJC1 DNAJC10 DNAJC24 DNAJC25 DNAJC3 DNAJC6 DNHD1 DNMBP DNMT3B DOK1 DOK6 DOLK DORIP1 DPYSL5 DSG3 DSTYK DTL DTWD2 DTX3L DUOX2 DUOXA2 DUSP16 DUSP4 DUSP6 DUSP7 DUSP8 DXO DYNC2I1 DYNLL1 DYNLL2 DYRK3 DZANK1 E2F1 E2F2 E2F7 E2F8 EAF2 ECE1 ECHDC3 EDEM1 EDEM2 EEA1 EEF1AKMT3 EEF2KMT EEPD1 EFHD2 EFNA1 EFNA3 EGFLAM EGLN1 EGR1 EIF2A EIF2AK3 EIF3A EIF3CL EIF4B ELAC1 ELF3 ELFN1 ELK1 ELK3 ELMO2 ELP4 ELP5 EMC2 EMC9 EMILIN1 EMP2 EMX1 ENDOD1 ENO2 ENPP4 ENTPD1 EPDR1 EPHA1 EPHB2 EPHX1 EPM2AIP1 EPO EPOR ERCC6L ERFE ERICH2 ERLEC1 ERLIN1 ERLN ERMARD ERN1 ERO1B ERP44 ESCO1 ESF1 ESRP1 ESRRB ETS2 ETV2 EVI5 EXO1 EXO5 EXOC4 EXT2 EXTL3 F2R F8A1 FAABTP FAM110B FAM111B FAM117A FAM131C FAM13A FAM151A FAM171A2 FAM171B FAM174A FAM20A FAM20C FAM222A FAM229B FAM241B FAM78A FAM86B2 FASTKD5 FAT1 FAT4 FBXO10 FBXO16 FBXO25 FBXO31 FBXO32 FBXO8 FBXO9 FERMT1 FGA FGD1 FGF11 FGF19 FGF2 FGG FHIP1A FHL2 FIBIN FICD FITM2 FKBP11 FKBP14 FKBP1B FKBP2 FKBP5 FKRP FLCN FLRT3 FLVCR2 FN3KRP FNBP4 FNDC3B FNIP1 FOS FOXC1 FOXD1 FOXD2 FOXG1 FOXJ2 FOXN2 FOXQ1 FOXRED2 FPGT-TNNI3K FRAT1 FRS3 FSD1L FST FURIN FUT1 FXR2 FXYD3 FZD1 FZD2 FZD4 FZD6 FZD8 G0S2 GAB2 GADD45A GADD45B GALK2 GALNT10 GALNT4 GALNT7 GAP43 GARRE1 GAS6 GATA3 GBA1 GBE1 GBP1 GBP7 GCLC GCLM GDF11 GDF15 GDF7 GDNF GEMIN5 GEMIN8 GFI1 GFPT1 GID4 GINS1 GINS2 GINS3 GINS4 GJA1 GJB1 GJB2 GJD3 GLA GLDN GLIS3 GLUD2 GMCL1 GMNC GMPPA GMPPB GNA13 GNL3 GOLGA2 GOLGA4 GOLGA5 GOLGA6L9 GOLGA8A GOLGA8R GOLGB1 GOLPH3 GOLPH3L GOLT1B GON7 GORAB GORASP2 GOSR2 GP1BB GPAT4 GPATCH11 GPATCH4 GPER1 GPHRB GPR119 GPR146 GPR157 GPR162 GPR19 GPR39 GPRASP2 GPRASP3 GPRC5B GPRIN1 GRAMD1A GRAMD2B GRAMD4 GREM2 GRHL1 GSDMB GSTO2 GTF2B GTF2H2 GTF2H2C GTPBP10 GTPBP2 GULP1 GXYLT1 GXYLT2 H2AC15 H2AC7 H2AX H2BC11 H2BC17 H2BC4 H2BC8 H2BC9 H3C4 H4C15 H4C16 H4C8 H6PD HAT1 HAUS3 HBP1 HCAR2 HCAR3 HCFC2 HCN4 HDAC5 HDAC7 HDAC9 HDLBP HELLS HEMK2 HEPACAM2 HERC3 HERC5 HERPUD1 HEY1 HFE HHEX HID1 HILPDA HINT3 HIVEP2 HK2 HLA-A HLA-E HLF HM13 HMBOX1 HMCN2 HMGCS1 HOMER2 HOOK1 HOXA11 HOXD1 HPR HR HRG HS3ST3B1 HS6ST1 HSD11B2 HSD17B14 HSD17B7 HSP90B1 HSPA13 HSPA1B HSPA5 HSPA8 HSPB8 HUNK HYAL2 HYOU1 IBTK ICA1 ICAM1 ICMT ID1 ID3 IDI1 IER2 IER3IP1 IFI6 IFIH1 IFIT1 IFIT2 IFIT5 IFITM3 IFNGR2 IFRD1 IFT27 IFT70B IFT80 IGFBP1 IGFBP3 IGFBP4 IGFLR1 IGSF3 IGSF9 IHH IKBKB IL10RB IL15 IL17D IL17RA IL17RB IL27RA IL2RG IL32 IL4R IL6R INAVA INHA INKA2 INPP5F INSIG1 INSIG2 INTS10 INTS7 IPMK IRAK2 IRF1 IRF2BPL IRS1 IRS2 ISCU ISG15 ISG20 ITCH ITGA5 ITGA7 ITGAM ITIH5 ITPKA ITPRIP ITPRIPL1 JAGN1 JAK2 JAKMIP2 JDP2 JMJD1C JMJD6 JMJD7-PLA2G4B JMY JUND KANK2 KANSL3 KAT14 KAT5 KAZN KBTBD7 KBTBD8 KCNAB1 KCNC1 KCNC4 KCNE3 KCNJ3 KCNK5 KCNK6 KCNMB3 KCNT2 KCTD1 KDM3A KDM4C KHK KIAA0232 KIAA1549 KIF16B KIF21A KIF5C KITLG KIZ KLB KLF11 KLF12 KLF2 KLF4 KLF6 KLF9 KLHDC7B KLHL23 KLHL24 KLHL25 KLHL28 KLHL31 KLHL42 KNOP1 KPNA5 KRT23 L3MBTL3 LAMP3 LARP1B LARP6 LBP LCMT2 LDB1 LDLR LDLRAP1 LEAP2 LFNG LGALS1 LGALSL LGI2 LGI4 LGR5 LIF LIFR LIMD1 LIN37 LIN54 LIN7C LINGO1 LMAN1 LMAN2L LOX LPCAT4 LPIN1 LRATD2 LRFN1 LRG1 LRMDA LRP10 LRP12 LRRC1 LRRC17 LRRC2 LRRC24 LRRC37B LRRC49 LRRC58 LRRC59 LRRC66 LRRC8A LRRC8B LRRC8C LRRN1 LSM14A LSS LTN1 LUZP1 LYL1 LYN LYSMD3 LYSMD4 LZTFL1 MACIR MAFB MAFF MAFG MAFK MAGEF1 MAGT1 MAML1 MAML2 MAN1C1 MANEA MANF MANSC1 MAP10 MAP1A MAP1B MAP1LC3B MAP1S MAP2K3 MAP2K6 MAP3K4 MAP3K6 MAP3K7CL MAP3K8 MAP3K9 MAP4K3 MAPK8IP3 MARS2 MASP2 MAT2A MBNL2 MBOAT1 MBOAT4 MBOAT7 MCEE MCM10 MCM2 MCM4 MCM6 MCUR1 MDM4 MED8 MEDAG MEF2B MEF2D MEPCE MERTK MESP2 METRNL METTL13 METTL4 MGAT5 MGME1 MIA3 MICU3 MID1IP1 MIDEAS MIMS1 MINAR1 MINPP1 MIS12 MLLT10 MMP14 MMP15 MMP25 MNT MNX1 MOB3B MOCOS MOCS1 MORN4 MOSPD1 MOSPD2 MPHOSPH10 MPV17L MR1 MREG MRGPRF MRM1 MRM2 MRPS18B MSH5 MSH6 MST1 MSTO1 MT-ND1 MT1E MT1F MT1G MT1X MT2A MTARC1 MTDH MTERF1 MTFP1 MTFR1 MTMR9 MUL1 MVD MVP MXI1 MYADM MYB MYBL1 MYC MYCN MYD88 MYL3 MYL5 MYLIP MYO15B MYO7B MYOM1 MYORG MZT1 N4BP2 NAA80 NACC2 NAGA NAIP NAMPT NANS NAPRT NAT8 NAV3 NBEAL1 NBL1 NBPF11 NBPF12 NCAPG NCEH1 NCKAP5 NCS1 NDEL1 NDNF NDRG1 NECTIN1 NECTIN3 NEDD9 NEIL3 NEO1 NES NEU1 NEU3 NEURL3 NFE2L3 NFIL3 NFKB2 NFKBIA NFKBIB NFKBIE NFKBIL1 NFXL1 NGDN NIBAN1 NKTR NKX3-1 NLK NNMT NOD1 NOL3 NOP2 NOSTRIN NOTCH1 NOTCH3 NPHP4 NPIPA1 NPIPA6 NPIPB11 NPIPB15 NPIPB2 NPPB NR0B2 NR1D1 NR1D2 NR2F1 NR2F2 NR4A1 NR4A2 NRG4 NRP1 NT5DC4 NTAN1 NTN1 NTN4 NUAK2 NUCB2 NUDT17 NUDT4 NUP50 NUPR1 NUS1 NXPH2 NYAP1 OBI1 OLFM2 OLFM3 OLFML3 OPTN OR2I1 ORC5 OSBPL2 OSER1 OSGIN1 OSMR OSR1 OSR2 OSTC OTUD1 OXCT2 OXLD1 OXTR P2RY1 P2RY11 P2RY2 PADI2 PALM3 PANK3 PAPPA2 PAPSS2 PAQR4 PARD3B PARM1 PARP11 PARP14 PARP15 PARP9 PASK PATL1 PATZ1 PCDH1 PCDH17 PCDH20 PCDHA2 PCDHA3 PCDHB11 PCDHB13 PCDHB14 PCDHB16 PCDHB2 PCDHB3 PCDHB5 PCDHB8 PCDHGA10 PCDHGA2 PCDHGA4 PCDHGA7 PCDHGB5 PCDHGC3 PCGF1 PCGF2 PCK1 PCMTD1 PCNX2 PCYOX1 PDGFRA PDIA4 PDK1 PDK4 PDLIM2 PDP2 PDRG1 PDX1 PECAM1 PEDS1 PEDS1-UBE2V1 PEX7 PFDN4 PFKFB3 PFKFB4 PGBD1 PGF PGM2L1 PGM3 PHETA1 PHETA2 PHF1 PHLDA1 PHLPP2 PHOSPHO2 PI15 PIBF1 PIGC PIGQ PIGW PIK3C3 PIK3IP1 PIK3R3 PIM1 PIM2 PIM3 PIP4K2A PIP4P1 PIP5K1C PITPNM3 PITX1 PJA2 PKMYT1 PKNOX2 PLA1A PLA2G15 PLA2G4C PLAGL2 PLAU PLCD1 PLCG1 PLCH1 PLD6 PLEKHA2 PLEKHA5 PLEKHA6 PLEKHM1 PLEKHO2 PLIN2 PLK3 PLPP5 PLPPR1 PLPPR3 PLSCR4 PLXDC2 PLXNA1 PLXNA2 PLXNC1 PMAIP1 PMM2 PMP22 PNCK PNPLA8 PNRC1 POC1B-GALNT4 PODXL POFUT4 POLA2 POLD3 POLE2 POLR1A POLR2A POLR3D POLR3E POLR3H POP1 POPDC1 POU3F2 POU6F2 PP2D1 PPARGC1A PPFIA3 PPFIA4 PPIB PPM1E PPM1K PPP1R12B PPP1R15A PPP1R3C PPP1R3E PPP1R3G PPP2R2B PPP2R5B PPP4R2 PRAG1 PRDM2 PREB PRKCZ PRKN PRLR PROZ PRPF38B PRR4 PRRC1 PRRT1B PRTG PRXL2B PRXL2C PSAPL1 PSEN2 PSMC3IP PTAFR PTBP2 PTCD1 PTGDR2 PTGER4 PTGFRN PTGS1 PTPDC1 PTPRB PTPRH PTPRK PTPRM PTX3 PUM1 PUM2 PVRIG PWP2 PWWP2A PWWP3A PXDC1 PXMP2 PYGO2 QNG1 QSOX2 R3HDM2 RAB11FIP5 RAB23 RAB35 RAB39B RAB3A RAB3GAP2 RAB3IL1 RAB5A RAB5B RAB6A RAB6B RABAC1 RABGGTB RAD51 RAG1 RASA4B RASD1 RASSF1 RASSF10 RB1CC1 RBFOX2 RBL1 RBM12 RBM12B RBM14 RBM24 RBM27 RBM38 RBMXL1 RBPMS2 RCAN2 RCC2 RELB RETREG1 REXO2 RFC1 RFTN2 RFWD3 RFX3 RFXAP RGS16 RGS2 RHOB RHOBTB2 RHOH RHOQ RHOT1 RIBC2 RIMKLA RIPK1 RLF RMI1 RMI2 RNASE1 RND3 RNF103 RNF113A RNF139 RNF181 RNF186 RNF214 RNF227 ROR1 RORA ROS1 RPGRIP1L RPL17-C18orf32 RPL36AL RPN1 RPP25 RPS6KA1 RPS9 RRAGC RRAGD RRAS RSRC2 RSRP1 RTL10 RTN4RL1 RTN4RL2 RUMY2 RUMY3 RUNX1 RUSF1 RWDD2A S100A14 S100PBP S1PR3 SACK1E SACK1G SACS SAMD1 SAMD13 SASS6 SAT1 SAT2 SCAPER SCARA3 SCNN1D SCTR SCYL1 SDAD1 SDC1 SDC3 SDCCAG8 SDF2L1 SDR42E1 SEC11C SEC23B SEC24A SEC24B SEC24D SEC61A1 SEC61G SEC63 SECTM1 SEL1L SELENOK SELENOM SELENOS SEMA3B SEMA4B SEMA4C SEMA4D SEMA6C SENP8 SEPTIN8 SERF1A SERF1B SERINC5 SERP1 SERPINA10 SERPINA4 SERPINA6 SESN2 SETBP1 SETMAR SETX SF3B4 SFT2D2 SFTPB SGK1 SGK3 SGPL1 SGPP1 SGSH SGSM1 SH2D4A SH3BGRL2 SH3GLB1 SH3PXD2B SH3RF3 SHC2 SHCBP1 SHLD3 SHROOM1 SHROOM3 SIPA1L2 SIX1 SKA3 SKIC2 SKIDA1 SLC10A7 SLC12A4 SLC15A2 SLC16A1 SLC16A10 SLC16A9 SLC17A2 SLC17A5 SLC17A8 SLC19A1 SLC1A3 SLC1A5 SLC22A15 SLC22A7 SLC25A20 SLC25A36 SLC26A1 SLC27A4 SLC29A3 SLC2A13 SLC2A2 SLC2A6 SLC30A4 SLC30A5 SLC33A1 SLC34A2 SLC35B1 SLC35B4 SLC35D1 SLC35E1 SLC35G1 SLC38A4 SLC39A10 SLC39A3 SLC43A3 SLC45A3 SLC46A1 SLC49A4 SLC4A11 SLC5A3 SLC5A6 SLC61A1 SLC66A2 SLC67A2 SLC6A14 SLC6A6 SLC6A8 SLC71A1 SLC7A1 SLC7A2 SLC7A5 SLC8B1 SLC9D1 SLCO2A1 SLF1 SMAD6 SMAP1 SMARCB1 SMIM14 SMIM29 SMLR1 SMN1 SMNDC1 SMO SMPD1 SMPDL3B SNAI1 SNAP25 SNAPC3 SNCA SNN SNORC SNRNP35 SNTB1 SNX16 SNX27 SNX9 SOCS1 SOCS3 SOD2 SORBS1 SOSTDC1 SOX13 SP5 SP8 SPAG4 SPARCL1 SPATA33 SPC24 SPCS2 SPDYE1 SPECC1L SPICE1 SPMIP4 SPON2 SPOUT1 SPP1 SPRY2 SPRY4 SPRYD3 SPSB3 SPTLC3 SPTSSB SPTY2D1 SQSTM1 SRC SRP19 SRP68 SRP72 SRPRA SRPRB SRRM1 SRRM3 SRSF4 SSR1 SSR2 SSR3 ST3GAL1 ST3GAL3 ST3GAL4 ST6GALNAC4 ST6GALNAC5 STAP2 STARD13 STARD4 STARD5 STBD1 STC2 STEAP1B STEAP2 STEAP3 STIM2 STOML1 STOX1 STOX2 STRIP2 STX5 STYK1 SULT1C4 SUMF1 SUPT20HL2 SUPT3H SUSD4 SUSD6 SVEP1 SYF2 SYNGR3 SYNM SYNRG SYPL2 SYT12 SYTL4 SYVN1 SZT2 TADA1 TADA2A TAF15 TAF1A TAF1D TAT TBC1D10A TBC1D12 TBC1D15 TBC1D17 TBC1D19 TBC1D23 TBC1D24 TBC1D25 TBC1D2B TBC1D3L TBK1 TBL2 TBX15 TBX19 TCEA1 TCEAL8 TCEAL9 TCF19 TCHP TCP11L2 TCTN3 TEFM TEKTIP1 TENT5C TESK2 TET1 TEX2 TFG TFPI2 TGDS TGFB1 TGOLN2 THAP5 THBS1 THEM6 THEMIS2 THSD7A TIFA TIGAR TIGD5 TIMD4 TIMM17A TIMM23B TIMM8A TIMP3 TIPE3 TIPIN TIRAP TLCD4-RWDD3 TLR5 TM2D2 TM4SF4 TMCC1 TMED10 TMED2 TMED5 TMED7 TMED7-TICAM2 TMEM121B TMEM131L TMEM14A TMEM150B TMEM150C TMEM151A TMEM168 TMEM169 TMEM170B TMEM177 TMEM182 TMEM185A TMEM185B TMEM198 TMEM200A TMEM201 TMEM225B TMEM250 TMEM263 TMEM268 TMEM269 TMEM276-ZFTRAF1 TMEM38A TMEM39A TMEM43 TMEM45A TMEM50B TMEM62 TMEM63A TMEM79 TMEM9B TMF1 TMPPE TMPRSS9 TMT1B TMTC3 TNFAIP2 TNFAIP3 TNFRSF10A TNFRSF11B TNFRSF21 TNIP1 TNIP2 TNRC6C TNS1 TNS2 TOB2 TOE1 TOGARAM2 TONSL TOR1AIP1 TOR1B TOR3A TP53 TP53BP2 TP53I11 TP53RK TPBG TPRG1 TPTEP2-CSNK1E TRA2B TRAF3IP2 TRAM1 TRAM1L1 TRAM2 TRAPPC11 TRERF1 TRIB3 TRIM2 TRIM27 TRIM29 TRIM31 TRIM45 TRIM5 TRIM59 TRIM62 TRIM68 TRIQK TRMT11 TRPC1 TRPC6 TSC22D2 TSC22D3 TSHZ2 TSPAN10 TSPAN14 TSPAN9 TSPYL2 TTBK2 TTC13 TTC21A TTC22 TTLL12 TTLL7 TTPAL TTYH3 TUBB TULP3 TVP23B TVP23C TVP23C-CDRT4 TWNK TXNIP TXNL4B TYW1B UAP1 UAP1L1 UBA5 UBB UBC UBD UBE2B UBE2J1 UBL3 UBXN4 UFL1 UFM1 UGDH UGT2B11 UGT8 UHRF1 ULBP1 ULBP3 UNC5B UNC93A UNG UPK3BL1 URAD URB2 URGCP USO1 USP43 USP50 UTRN UVRAG UXS1 VAMP4 VANGL1 VDR VEGFB VEGFD VOPP1 VPS11 VSIG10 VWA1 WARS1 WBP2 WDCP WDR25 WDR53 WDR5B WDR76 WHAMM WHR1 WIPI1 WNT2B WNT5A WNT9B WSB1 XCL1 XIAP XRCC2 XRCC3 XRN1 XRRA1 XXYLT1 XYLT2 YIPF2 YIPF5 YIPF6 YJU2 YPEL2 YWHAH YY2 ZBED1 ZBED3 ZBED6 ZBED8L ZBTB12 ZBTB14 ZBTB20 ZBTB42 ZBTB47 ZBTB7B ZBTB8A ZC3H12D ZC3H4 ZCCHC7 ZCWPW1 ZCWPW2 ZDHHC1 ZDHHC13 ZDHHC23 ZDHHC5 ZEB1 ZFAND2A ZFAND3 ZFAND5 ZFP28 ZFP30 ZFP36 ZFPL1 ZFTA ZFYVE28 ZIK1 ZKSCAN2 ZKSCAN4 ZMYM6 ZNF100 ZNF165 ZNF18 ZNF195 ZNF205 ZNF223 ZNF230 ZNF235 ZNF251 ZNF257 ZNF273 ZNF275 ZNF28 ZNF280A ZNF280C ZNF283 ZNF285 ZNF292 ZNF30 ZNF302 ZNF319 ZNF333 ZNF346 ZNF367 ZNF391 ZNF396 ZNF438 ZNF443 ZNF444 ZNF45 ZNF467 ZNF468 ZNF486 ZNF491 ZNF501 ZNF524 ZNF525 ZNF526 ZNF530 ZNF550 ZNF551 ZNF552 ZNF572 ZNF579 ZNF581 ZNF597 ZNF607 ZNF618 ZNF620 ZNF625 ZNF629 ZNF671 ZNF697 ZNF70 ZNF701 ZNF706 ZNF708 ZNF709 ZNF71 ZNF718 ZNF724 ZNF726 ZNF738 ZNF749 ZNF75D ZNF772 ZNF774 ZNF776 ZNF782 ZNF786 ZNF813 ZNF816 ZNF841 ZNF845 ZNF85 ZNG1C ZRSR2 ZSCAN16 ZSCAN29 ZSWIM3

Column: ppat.1013560.s013.xlsb-AM-24h_MOCK_vs_WNV-WT-Table_S4_AM-24h_MOCK_vs_WNV-WT-_significant_DEGs_related_to_IFN_signaling
Genes (30): EGR1 GBP1 GBP7 HERC5 HLA-E ICAM1 IFI6 IFIT1 IFIT2 IFITM3 IFNGR2 IRF1 ISG15 ISG20 JAK2 KPNA5 MT2A NUP50 PLCG1 PTAFR SOCS1 SOCS3 TRIM2 TRIM29 TRIM45 TRIM5 TRIM62 TRIM68 UBB UBC

Column: ppat.1013560.s013.xlsb-AM-24h_MOCK_vs_WNV-WT-Unnamed_1
Genes (32): EGR1 GBP1 GBP7 HERC5 HLA-A HLA-E ICAM1 IFI6 IFIT1 IFIT2 IFITM3 IFNGR2 IRF1 ISG15 ISG20 JAK2 KPNA5 MT2A NUP50 PLCG1 PTAFR SOCS1 SOCS3 TRIM2 TRIM29 TRIM31 TRIM45 TRIM5 TRIM62 TRIM68 UBB UBC

Column: ppat.1013560.s013.xlsb-AO-24h_MOCK_vs_E_UA-Unnamed_1
Genes (5): CFI EPO PFKFB4 RING1 TXNIP

Column: ppat.1013560.s013.xlsb-AR-24h_MOCK_vs_E_CG-Table_S4_AR-24h_MOCK_vs_E_CG_-_significant_DEGs
Genes (74): ALG10 AQP10 ARRDC2 B4GALT6 BAG6 BCAS1 BHLHA15 BHLHE40 BORCS6 C21orf91 CCDC34 CEBPD CFAP43 COLGALT2 CPEB2 CSRNP3 DECR2 EFNA1 EPO FGD4 FGF11 FSIP2 GADD45B GALNT4 GPR157 GSDMD H4C3 H4C5 HCAR2 HCAR3 HILPDA KCNJ8 LBP LHFPL5 LIF LIFR LOC114841035 MANEA MT1E MT1F MT1X MT2A NDUFC2-KCTD14 NNMT NPIPB15 NRP2 PDLIM2 PFKFB3 PFKFB4 PNCK POFUT4 PRLR PRTG RAB30 RAG1 RASA4B RGS16 RICTOR RPL36A SACS SH3BP2 SLC6A8 SLC7A11 STOX1 SYDE2 TCF20 TFF1 TXNIP TYMP XCL1 ZACN ZBED6 ZNF491 ZNF518A

Column: ppat.1013560.s013.xlsb-AR-24h_MOCK_vs_E_CG-Unnamed_1
Genes (77): ABCF1 ACACA ALG10 AQP10 ARRDC2 B4GALT6 BAG6 BCAS1 BHLHA15 BHLHE40 BORCS6 C21orf91 CACFD1 CCDC34 CEBPD CFAP43 COLGALT2 CPEB2 CSRNP3 DECR2 EFNA1 EPO FGD4 FGF11 FSIP2 GADD45B GALNT4 GPR157 GSDMD H4C3 H4C5 HCAR2 HCAR3 HILPDA HLA-E KCNJ8 LBP LHFPL5 LIF LIFR MANEA MT1E MT1F MT1X MT2A NDUFC2-KCTD14 NNMT NPIPB15 NRP2 PDLIM2 PFKFB3 PFKFB4 PNCK POFUT4 PRLR PRTG RAB30 RAG1 RASA4B RGS16 RICTOR RPL36A SACS SH3BP2 SLC6A8 SLC7A11 STOX1 SYDE2 TCF20 TFF1 TXNIP TYMP XCL1 ZACN ZBED6 ZNF491 ZNF518A

Column: ppat.1013560.s013.xlsb-AU-24h_MOCK_vs_E-MAX-Table_S4_AU-24h_MOCK_vs_E-MAX_-_significant_DEGs
Genes (394): ABCA1 ABHD13 ACVR1C ADAM22 ADGRF1 ADM AGL AHR AKAP11 ALDH1L2 ALG10 ALG10B ALOX15B ANKRD50 APLP1 APOA5 APOL6 AQP10 ARFGEF2 ARHGAP42 ARHGAP45 ARHGAP5 ARL5B ARRDC2 ASAH2 ATF1 ATM ATOSB ATXN7 AVPR1A B4GALT6 BBS12 BEST1 BHLHA15 BHLHE40 BHLHE41 BLTP3A BMP2K BMPER BOLA2 BORCS6 BRCA2 BTBD8 C10orf67 C18orf54 C1QL3 C1orf162 C21orf91 C8B C8orf58 CAPN12 CAPN3 CARD19 CASD1 CCDC39 CDK17 CDK6 CDKN1A CDKN2B CDRT4 CEBPD CEP120 CEP350 CEP97 CGGBP1 CLDN14 CLOCK CNOT6L COL5A3 COLGALT2 CORO7 CPEB2 CPEB4 CPLANE1 CSRNP3 CTF1 CTH DDX24 DEDD2 DENND1B DENND2A DKK1 DMTN DMXL1 DNAJB14 DSE EBF3 EFNA1 EFNA3 EGLN3 EHD2 EIF5AL1 ENO2 ENPP1 ENTPD2 EOGT EPO EPOP ERCC4 ERCC6 ERN1 EXOC5 FABP3 FAM135A FAM169A FAM171B FANCB FDXR FGD4 FGF11 FKBP2 FLRT3 FOS FRMD6 FRS2 FSD1L FSIP2 FXYD3 G0S2 GAB1 GABRG1 GADD45B GALNT4 GASK1B GATAD2B GMNC GNL1 GPR146 GPR157 GPRIN3 GREM2 GTF2A1 GTPBP10 H2AC15 H2BC17 H4C14 H4C16 H4C3 HCAR3 HECTD2 HEY1 HGFAC HHIPL1 HILPDA HIPK3 HP HR HSPA2 HSPA8 HYPK ICAM5 IFITM3 IGFBP1 IL32 IL6ST INO80D IRF9 ITGAV ITGB8 JMJD6 KAT2B KDM7A KLHDC7B KLHL15 KLHL28 LAMC2 LBP LCOR LEPR LGI4 LIF LIFR LMBRD2 LOC122513141 LPAR1 LRATD2 LRP12 LRRC8C MANEA MANF MAP10 MAP2K6 MBNL2 MDFIC MEF2C MEGF10 METTL4 MIB1 MID2 MIER3 MMP16 MOB1B MOB3B MT1E MT1F MT1X MT2A MYSM1 N4BP2 NBEAL1 NCOA2 NDE1 NDRG1 NEK7 NFAT5 NHLRC2 NIN NKD2 NPIPA9 NPIPB15 NR2C2 NR3C1 NRIP1 NRP2 NTAN1 OBI1 OGFRL1 OSBPL8 OTUD4 OTUD6B PARP11 PCDH20 PCGF5 PDE3A PDLIM2 PEDS1-UBE2V1 PFKFB3 PFKFB4 PGAP1 PHKG1 PHLDA2 PIK3CA PIKFYVE PIM3 PKHD1L1 PLCH1 PLD6 PLPPR4 PNCK POFUT4 PPFIA4 PPP1R18 PRKAR2B PRLR PRR36 PRTG PSMB10 PTAR1 PTBP3 PTPN4 PTPRG PUS7L QSER1 RAB11FIP2 RAB23 RAB30 RAB3A RABGAP1L RAG1 RALGAPA1 RASSF8 RASSF9 RBM12B RC3H2 RCOR2 RFX3 RFX7 RFXAP RGPD8 RGS16 RICTOR RIF1 RIMKLA RNF38 RO60 ROR1 ROS1 RRAS RTKN2 SACS SAMD9 SATB2 SCN9A SCO2 SDF2L1 SEMA3C SEMA3D SEPSECS SERPINA10 SERPINA7 SESN3 SH3BP2 SI SIGIRR SKIL SLC16A3 SLC16A7 SLC1A3 SLC2A1 SLC2A2 SLC34A2 SLC35E4 SLC38A2 SLC38A4 SLC4A7 SLC5A3 SLC6A8 SLC7A1 SLC7A11 SMAD5 SMARCB1 SMG1 SNAI1 SOSTDC1 SPACA6 SPAG4 SPATA31H1 ST6GALNAC4 STEAP2 SULT1A3 SULT1B1 SULT1E1 SVEP1 SYCE1L SYDE2 SYT15 TAOK1 TBC1D32 TEAD1 TET3 TFEC TFF1 THBS1 TMCC1 TMEM106B TMEM234 TMEM47 TMEM74B TMPPE TMTC3 TNFSF9 TNS1 TP53INP1 TRIM23 TRIM27 TRIM67 TSPAN10 TTC39B TTC6 TUBE1 TXNIP TYMP UBN2 UHMK1 ULBP1 UNC80 USP37 USP53 VCAN VPS13A VPS13C VPS50 WASHC4 XRN1 ZACN ZBED6 ZBTB10 ZBTB21 ZBTB22 ZBTB37 ZBTB41 ZC3H12C ZDHHC21 ZFP30 ZFP69B ZFYVE16 ZG16 ZHX1-C8orf76 ZNF100 ZNF107 ZNF230 ZNF273 ZNF467 ZNF491 ZNF518A ZNF527 ZNF678 ZNF714 ZNF718 ZNF726 ZNF736 ZNF772 ZNF780A ZNF782

Column: ppat.1013560.s013.xlsb-AU-24h_MOCK_vs_E-MAX-Unnamed_1
Genes (428): ABCA1 ABCF1 ABHD13 ACACA ACVR1C ADAM22 ADGRF1 ADM AGL AHR AKAP11 ALDH1L2 ALG10 ALG10B ALOX15B ANKRD50 APLP1 APOA5 APOB APOL6 AQP10 ARFGEF2 ARHGAP42 ARHGAP45 ARHGAP5 ARL5B ARRDC2 ASAH2 ATF1 ATM ATOSB ATXN7 AVPR1A B4GALT6 BBS12 BDP1 BEST1 BFAR BHLHA15 BHLHE40 BHLHE41 BLTP3A BMP2K BMPER BOLA2 BORCS6 BRCA2 BTBD8 C10orf67 C18orf54 C1QL3 C1orf162 C21orf91 C8B C8orf58 CAPN12 CAPN3 CARD19 CASD1 CCDC39 CDK17 CDK6 CDKN1A CDKN2B CDRT4 CEBPD CEP120 CEP350 CEP97 CES1 CGGBP1 CLDN14 CLOCK CNOT6L COL5A3 COLGALT2 CORO7 CPEB2 CPEB4 CPLANE1 CSRNP3 CTF1 CTH DDX24 DEDD2 DENND11 DENND1B DENND2A DKK1 DMTN DMXL1 DNAJB14 DSE EBF3 EFNA1 EFNA3 EGLN3 EHD2 EHMT2 EIF5AL1 ELP5 ENO2 ENPP1 ENTPD2 EOGT EPO EPOP ERCC4 ERCC6 ERN1 EXOC5 FABP3 FAM135A FAM169A FAM171B FANCB FDXR FGD4 FGF11 FKBP2 FLRT3 FOS FRG1 FRMD6 FRS2 FSD1L FSIP2 FTCD FXYD3 G0S2 GAB1 GABRG1 GADD45B GALNT4 GASK1B GATAD2B GMNC GNL1 GOLGA8N GPR146 GPR157 GPRIN3 GREM2 GSDMD GTF2A1 GTPBP10 H2AC15 H2BC17 H4C14 H4C16 H4C3 HCAR3 HECTD2 HEY1 HGFAC HHIPL1 HILPDA HIPK3 HLA-A HP HR HRAS HSPA1A HSPA1B HSPA2 HSPA8 HYPK ICAM5 IFITM3 IGFBP1 IL32 IL6ST INO80D IRF9 ITGAV ITGB8 JMJD6 KAT2B KDM7A KLHDC7B KLHL15 KLHL28 LAMC2 LBP LCOR LEPR LGI4 LIF LIFR LMBRD2 LPAR1 LRATD2 LRP12 LRRC8C LSS MANEA MANF MAP10 MAP2K6 MBNL2 MDFIC MEF2C MEGF10 METTL4 MIB1 MID2 MIER3 MMP16 MOB1B MOB3B MRPS12 MT1E MT1F MT1X MT2A MYSM1 N4BP2 NAPEPLD NBEAL1 NCOA2 NDE1 NDRG1 NEIL2 NEK7 NFAT5 NHLRC2 NIN NKD2 NPIPA1 NPIPA9 NPIPB15 NR2C2 NR3C1 NRIP1 NRP2 NTAN1 OBI1 OGFRL1 OSBPL8 OTUD4 OTUD6B PANK4 PARP11 PCDH20 PCGF5 PDE3A PDLIM2 PEDS1-UBE2V1 PFDN6 PFKFB3 PFKFB4 PGAP1 PHKG1 PHLDA2 PIK3CA PIKFYVE PIM3 PKHD1L1 PLCH1 PLD6 PLPPR4 PNCK POFUT4 PPFIA4 PPP1R11 PPP1R18 PRKAR2B PRLR PRR36 PRTG PSMB10 PTAR1 PTBP3 PTPN4 PTPRG PTPRK PUS7L QSER1 RAB11FIP2 RAB23 RAB30 RAB3A RABGAP1L RAG1 RALGAPA1 RASSF8 RASSF9 RBM12B RC3H2 RCOR2 RFX3 RFX7 RFXAP RGPD8 RGS16 RICTOR RIF1 RIMKLA RNF38 RO60 ROR1 ROS1 RRAS RTKN2 SACS SAMD1 SAMD9 SATB2 SCN9A SCO2 SDF2L1 SEMA3C SEMA3D SEPSECS SERPINA10 SERPINA7 SESN3 SH3BP2 SHANK3 SI SIGIRR SINHCAF SKIL SLC16A3 SLC16A7 SLC1A3 SLC2A1 SLC2A2 SLC34A2 SLC35E4 SLC38A2 SLC38A4 SLC4A7 SLC5A3 SLC6A8 SLC7A1 SLC7A11 SMAD5 SMARCB1 SMG1 SNAI1 SOSTDC1 SPACA6 SPAG4 SPATA31H1 ST6GALNAC4 STEAP2 SULT1A3 SULT1B1 SULT1E1 SVEP1 SYCE1L SYDE2 SYT15 TAF9 TAOK1 TBC1D32 TBC1D9B TEAD1 TET3 TFEC TFF1 THBS1 TIGD5 TMCC1 TMEM106B TMEM234 TMEM47 TMEM74B TMPPE TMTC3 TNFSF9 TNKS TNS1 TP53INP1 TRIM23 TRIM27 TRIM67 TSPAN10 TTC39B TTC6 TUBE1 TXNIP TYMP UBN2 UHMK1 ULBP1 UNC80 USP37 USP53 VCAN VPS13A VPS13C VPS50 WASHC4 XRN1 ZACN ZBED6 ZBTB10 ZBTB21 ZBTB22 ZBTB37 ZBTB41 ZC3H12C ZDHHC21 ZFP30 ZFP69B ZFYVE16 ZG16 ZHX1-C8orf76 ZNF100 ZNF107 ZNF117 ZNF230 ZNF273 ZNF43 ZNF467 ZNF491 ZNF518A ZNF527 ZNF678 ZNF714 ZNF718 ZNF726 ZNF736 ZNF772 ZNF780A ZNF782

Column: ppat.1013560.s013.xlsb-AW_-_IFN_Signaling_Gene_Set-Table_S4_AW_-_Interferon_Signaling_Gene_Set
Genes (192): AAAS ADAR ARIH1 B2M BST2 CAMK2A CAMK2B CAMK2D CAMK2G CD44 CIITA EGR1 EIF2AK2 EIF4A1 EIF4A2 EIF4A3 EIF4E EIF4E2 EIF4E3 EIF4G1 EIF4G2 EIF4G3 FCGR1A FLNB GBP1 GBP2 GBP3 GBP4 GBP5 GBP6 GBP7 HERC5 HLA-A HLA-B HLA-C HLA-DPA1 HLA-DPB1 HLA-DQA1 HLA-DQA2 HLA-DQB1 HLA-DQB2 HLA-DRA HLA-DRB1 HLA-DRB3 HLA-DRB4 HLA-DRB5 HLA-E HLA-F HLA-G ICAM1 IFI27 IFI30 IFI35 IFI6 IFIT1 IFIT2 IFIT3 IFITM1 IFITM2 IFITM3 IFNA1 IFNA10 IFNA14 IFNA16 IFNA17 IFNA2 IFNA21 IFNA4 IFNA5 IFNA6 IFNA7 IFNA8 IFNAR1 IFNAR2 IFNB1 IFNG IFNGR1 IFNGR2 IP6K2 IRF1 IRF2 IRF3 IRF4 IRF5 IRF6 IRF7 IRF8 IRF9 ISG15 ISG20 JAK1 JAK2 KPNA1 KPNA2 KPNA3 KPNA4 KPNA5 KPNA7 KPNB1 MAPK3 MID1 MT2A MX1 MX2 NCAM1 NEDD4 NUP107 NUP133 NUP153 NUP155 NUP160 NUP188 NUP205 NUP210 NUP214 NUP35 NUP37 NUP42 NUP43 NUP50 NUP54 NUP58 NUP62 NUP85 NUP88 NUP93 NUP98 OAS1 OAS2 OAS3 OASL PIAS1 PIN1 PLCG1 PML POM121 PPM1B PRKCD PSMB8 PTAFR PTPN1 PTPN11 PTPN2 PTPN6 RAE1 RANBP2 RIGI RNASEL RPS27A RSAD2 SAMHD1 SEH1L SOCS1 SOCS3 SP100 STAT1 STAT2 SUMO1 TPR TRIM10 TRIM14 TRIM17 TRIM2 TRIM21 TRIM22 TRIM25 TRIM26 TRIM29 TRIM3 TRIM31 TRIM34 TRIM35 TRIM38 TRIM45 TRIM46 TRIM48 TRIM5 TRIM6 TRIM62 TRIM68 TRIM8 TYK2 UBA52 UBA7 UBB UBC UBE2E1 UBE2L6 UBE2N USP18 VCAM1 XAF1
